Gene lists read by software from the paper's tables and supplementary files (Rummagene). Names were converted to human gene symbols, whatever the organism studied; row order is not kept.

Genes (12): CCL2, CCR2, CCR4, CD163, CD86, GAPDH, IL13, IL4, MRC1, TCF4, TNF, VEGFA
Column: 41419_2021_Article_4166.nxml--Mouse_primers
Caption: For the Q-PCR, total RNA was isolated from cells or tissue with Trizol(Cat No:**1**)  PrimersGAPDHTCF4TNF-aiNOSCD86CD206VEGFCD163CCL2CCR2CCR4F4/80IL-4IL-13Human primers

Paper: PMC8476489
